Paper: PMC10943406
Source: Rummagene, which extracts columns of genes from supplementary tables. Genes are given as human symbols even where the study used another organism, and not in the table's order.

Column: jamanetwopen-e242388-s001.pdf-5-Gene
Genes (34): KCNH2 COL3A1 LMNA KCNE1 MEN1 RET MSH2 SDHB MYH7 DSG2 PMS2 APC ENG BRCA2 DSP MYBPC3 BRCA1 ACTA2 SCN5A SDHAF2 MYL2 PKP2 MLH1 RYR1 MSH6 DSC2 GLA PTEN FBN1 LDLR KCNQ1 APOB RB1 MYL3

Column: jamanetwopen-e242388-s001.pdf-6-SDHC
Genes (27): OTC MYH11 ACTC1 TNNT2 TP53 SDHD TSC1 BMPR1A TGFBR1 MYLK TNNI3 RYR2 STK11 PCSK9 ATP7B TGFBR2 NF2 PRKAG2 WT1 CACNA1S TSC2 VHL ACVRL1 TPM1 SMAD3 MUTYH TMEM43
